Paper: PMC5762546
Gene lists read by software from the paper's tables and supplementary files (Rummagene). Names were converted to human gene symbols, whatever the organism studied; row order is not kept.

Column: oncotarget-08-112739.nxml--Unnamed_0
Caption: Immunohistochemistry of CXCR**4**  Correlation of immunohistochemical markersMMP2p-valueMMP9TIMP1TIMP2CXCR4CXCL12
Genes (6): CXCR4, MMP2, MMP9, TIMP2, CXCL12, TIMP1
